Source: Rummagene, which extracts columns of genes from supplementary tables. Genes are given as human symbols even where the study used another organism, and not in the table's order.

Genes (13): CARD14, CARM1, IL12B, IL23A, IL23R, RIGI, RNF114, RUNX3, STAT3, TAGAP, TNFAIP3, TNIP1, ZC3H12C
Column: main.nxml--Gene_locus
Caption: have been confirmed, and new associated genes other than MHC have also been identified (**Table 1**)  Major non-MHC psoriasis gene variants identified by GWASIL-23AIL23RIL12BZNF313TNIP1TNFAIP3RUNX3STAT3TAGAPZC3H12CCARD14CARM1DDX58LCE3A/3C/3D

Paper: PMC4610974
